Paper: PMC11209955
Source: Rummagene, which extracts columns of genes from supplementary tables. Genes are given as human symbols even where the study used another organism, and not in the table's order.

Column: 12885_2024_12541_MOESM2_ESM.xlsx-PPI-node1
Genes (146): ABCD4, ACADVL, ACKR3, ACP1, ACSM3, ADCY8, ADGRB1, ADGRG6, AKAP10, AKT1S1, ALOX15, AMBN, ANKAR, ANO1, AP1S2, AP3B2, APCDD1, APLNR, ARRB2, ASPA, ATRNL1, BAG4, BCAR1, BMP2, BRD8, C1QB, C1orf198, CABLES1, CACNA1B, CALCA, CALD1, CAVIN2, CBX2, CCNA1, CCNO, CD55, CD93, CDC25A, CDH5, CDK8, CDKN1A, CDKN2A, CHD3, CHMP4B, CISD1, CLDN5, CLINT1, COL4A1, COQ9, CREBBP, CTHRC1, CX3CL1, DAAM1, DACT1, DGAT2, DOK4, DUSP4, EBF1, EDNRA, EMCN, ERBB2, ERG, ESAM, ESRRB, FAT1, FECH, FHOD1, FLRT2, FOXS1, FPR1, FZD10, GCLM, GCNT4, GIMAP4, GIMAP6, GINS4, GLDC, GLRX3, GLUD1, GUCY1A1, HBB, HLA-DQA1, HMGCS1, HOMER3, ICAM2, IL1RAPL1, ITGA2B, JUNB, KCNG1, KCNJ3, KDR, KIFC3, KIRREL1, KIRREL2, L1TD1, LAMA4, LASP1, LRRC32, MAML2, MAP2K7, MAPK13, MC4R, METAP1, MMP9, MPO, MRTO4, MUC1, MYBL2, MYH9, MYO1C, MZT1, NDEL1, NOS1AP, NOSTRIN, NPHS1, NUMB, OIP5, PCBD2, PCNT, PDE2A, PDE3A, PDGFRB, PKD2, PLEKHH2, PLOD2, PLXNA4, POLI, POLL, PRDM5, PROX1, PTPRB, PYCR2, PYROXD2, RAB39B, RAB3IP, RAD51, RAP1GAP2, RHOJ, SCN4B, SGO1, SLC6A3, SPINK5, TNFRSF25, TNFRSF4, WDR4, ZBTB4

Column: 12885_2024_12541_MOESM2_ESM.xlsx-PPI-node2
Genes (165): ACSM3, AKAP19, AP3B2, ARRB2, BCL2L15, BMP2, CALD1, CAVIN3, CCNA1, CCNO, CD93, CDC25A, CDH5, CDK8, CDKN1A, CDKN2A, CGNL1, CHD3, CISD1, CLDN5, CLHC1, CLINT1, COL4A1, COQ9, CREBBP, CX3CL1, DAAM1, DAPK1, DMRT1, DUSP4, EBF1, EDNRA, EMC2, EMCN, ERBB2, ERG, ESAM, ESRRB, FAT1, FBN2, FERMT2, FLAD1, FOXS1, FPR1, FZD6, GCA, GCLM, GIMAP4, GIMAP6, GLRX3, GLUD1, GSTA4, HBB, HEMGN, HLA-DQA1, HMGCS1, HOMER3, ICAM2, IL1RAPL1, INHBB, ITGA2B, JUNB, KCNJ3, KCNN1, KDR, KIRREL1, KIRREL2, L1TD1, LAMA4, LAMB1, LHB, LRRTM2, MAML2, MAMLD1, MAP2K7, MAPK13, MC4R, METAP1, MMP9, MPO, MRTO4, MSL1, MUC1, MYBL2, MYH9, MYO1C, NAALADL1, NCKAP1, NDEL1, NEMF, NKD1, NOS1AP, NPHS1, NPW, NUMB, NUP62CL, OIP5, OR4D1, PCDH12, PCNT, PDE2A, PDE3A, PDE8B, PDGFRB, PHKB, PHYKPL, PLEKHH2, PLK2, PLOD2, PLXNA4, PMAIP1, POLI, POLL, PRDM5, PROX1, PRXL2A, PTPN13, PTPN21, PTPRB, RAB11FIP2, RAB3IP, RAD51, RAPGEF3, RASAL3, RASGRP1, REN, RHOJ, SCN4B, SEMA5A, SGIP1, SGO1, SKA1, SKAP2, SLC1A5, SLC6A3, SMAD1, SNX4, SOX17, SUCLA2, SUV39H2, SYDE1, SYNE1, TAFA4, TCTN2, TENM2, TGFB1I1, TH, THRAP3, THSD4, TIE1, TMCC2, TMEM79, TNFRSF25, TNFRSF4, TRPM4, TTC38, VIM, VTCN1, VWCE, WDR4, YRDC, ZBTB4, ZBTB7A, ZC3H15, ZNF750
